Source: Rummagene, which extracts columns of genes from supplementary tables. Genes are given as human symbols even where the study used another organism, and not in the table's order.

Genes (22): CCL20, CCL22, CCL4, CD44, CDC42, CX3CL1, CX3CR1, CXCL1, CXCL14, CXCL2, CXCL3, CXCL8, CXCR4, DPP4, ITGB1, ITGB2, JAM2, PECAM1, RAC1, RARRES2, RHOA, TFRC
Column: DataSheet1.xlsx-Supplemental_Table_4-gene

Genes (20): CCL2, CCL3, CCL5, CD34, CD44, CD47, CX3CL1, CXCL12, CXCL14, CXCL16, CXCL8, ESAM, F11R, ICAM1, JAM2, JAM3, PECAM1, PODXL, RARRES2, VCAM1
Column: DataSheet1.xlsx-Supplemental_Table_5-ligand; DataSheet1.xlsx-Supplemental_Table_7-ligand

Genes (16): ACKR1, CCR1, CCRL2, CD38, CX3CR1, CXCR4, CXCR6, DPP4, ESAM, ITGAL, JAM3, SELL, SELP, SIRPA, SPN, TYROBP
Column: DataSheet1.xlsx-Supplemental_Table_5-receptor; DataSheet1.xlsx-Supplemental_Table_7-receptor

Genes (42): CCL14, CCL15, CCL17, CCL18, CCL2, CCL20, CCL21, CCL22, CCL23, CCL28, CCL3, CCL3L1, CCL4, CCL5, CCL8, CD24, CD320, CD34, CD44, CD47, CX3CL1, CXCL1, CXCL10, CXCL12, CXCL13, CXCL14, CXCL16, CXCL2, CXCL8, CXCL9, ESAM, F11R, ICAM1, JAM2, JAM3, MADCAM1, PECAM1, PODXL, RARRES2, SELE, SELPLG, VCAM1
Column: DataSheet1.xlsx-Supplemental_Table_6-ligand

Genes (31): ACKR1, ACKR4, CCR1, CCR10, CCR2, CCR4, CCR5, CCR6, CCR7, CCR8, CCRL2, CD38, CX3CR1, CXCR3, CXCR4, CXCR5, CXCR6, DPP4, ESAM, FPR2, GLG1, ITGAL, JAM3, JAML, SELE, SELL, SELP, SIRPA, SIRPG, SPN, TYROBP
Column: DataSheet1.xlsx-Supplemental_Table_6-receptor

Paper: PMC12341984
